Paper: PMC5627993
Gene lists read by software from the paper's tables and supplementary files (Rummagene). Names were converted to human gene symbols, whatever the organism studied; row order is not kept.

Column: v1.xml-Table_2-Locus
Genes (12): P4HB UBC AHNAK VCL PDIA3 HSP90B1 COL6A3 FLNB ALB TAGLN MYH11 FLNA
